Gene lists read by software from the paper's tables and supplementary files (Rummagene). Names were converted to human gene symbols, whatever the organism studied; row order is not kept.

Genes (25): SLF1, EGLN1, PDP2, EPAS1, ERAP2, PYROXD1, LNPEP, RECQL, EDNRA, MCTP1, EDNRB, PRKAA1, GLRX, ELL2, PDE3A, FGFR1, ARSK, RHOBTB3, ANP32D, RFESD, SPX, GPR150, PLEKHA5, CAPZA3, ERAP1
Column: DataSheet_1.docx-3-Gene_name
Caption: 64 Americans individuals of HGDP-CEPH panel and the 503 Europeans of 1000G panel ( **Figure S1A**)  Click here for additional data file

Genes (9): EDNRB, PDP2, ATM, PRKAA1, VEGFB, EPAS1, EDNRA, EGLN1, VEGFA
Column: DataSheet_1.docx-4-Candidate_Gene
Caption: 64 Americans individuals of HGDP-CEPH panel and the 503 Europeans of 1000G panel ( **Figure S1A**)  Click here for additional data file

Paper: PMC6682665
